Paper: PMC11531276
Source: Rummagene, which extracts columns of genes from supplementary tables. Genes are given as human symbols even where the study used another organism, and not in the table's order.

Column: pgpm-17-473.nxml-Table_4-Gene
Genes (5): ABCB1, ACE, CACNA1C, NOS1AP, CACNA1D
